Source: Rummagene, which extracts columns of genes from supplementary tables. Genes are given as human symbols even where the study used another organism, and not in the table's order.

Genes (157): CBFA2T3, TRMT6, BCO2, FEN1, ZIC2, CAT, SLC39A10, CPSF3, FAM149A, COMMD2, CYP2C8, ARHGEF26, ADRA2B, CENPL, ETS2, TPX2, C6, XCR1, ASPA, CHP1, AKR1B10, ZCCHC24, TSPAN9, C5orf34, USP1, UPF3B, CLYBL, CD109, ALDH2, CPN2, BTBD10, YEATS2, SLC38A4, COL25A1, COBLL1, F9, XDH, CKAP5, WDHD1, COLEC10, TTC36, SLC38A1, ZNF605, CCDC93, CENPW, EPM2A, ZRANB2, CYP4F3, FBXO45, EED, SKA1, FBXO8, YWHAB, ZMYM1, SLC17A2, BEND2, ZC2HC1C, SELP, SHMT1, ADAMTSL2, VIPR1, CENPM, APOC3, CSTF2, CYB5D2, ZNF207, CEP41, TPD52L2, ZKSCAN4, ADRA1A, EPHX2, SIRT3, EPAS1, CAMSAP2, TMEM220, AMDHD1, ACADS, SERPINA10, SESTD1, CRHBP, F2, CYP2C9, UROC1, AKR1D1, XPR1, CC2D1B, ACSL1, SLC16A2, TKT, ANKRD27, CDC37L1, TMEM106C, C7, CLU, FABP5, CPEB3, TK1, BUB1B, CYP4V2, ACAT1, BCAT1, BAIAP2, CSNK1D, CDKN2C, CHRNE, XPO5, SCGB3A1, ESR1, CBLN3, CDC7, CCNB1, ADH4, ABCA8, SLC41A2, FIGNL1, ADK, FGD4, ANLN, CHD1L, SCP2, SERPINF2, CLEC1B, ALDOB, WASF1, ALDOA, ENPEP, PTGR3, AZGP1, ABCC5, ADI1, APBA1, CCNA2, ZNF532, FAXDC2, ACO1, TPMT, CBS, C1RL, ADH6, ACADSB, FCGRT, C8A, CCDC77, ZNF544, CYP4A11, BKGD, SLC22A1, ALDH6A1, CENPF, ALPL, ETFDH, CPSF6, ABAT, SLC27A5, BARD1, CRAT, BRIX1
Column: 3379330.f1.docx-0-node
Caption: Supplementary Table 1 366 prognosis-related mRNA list  Click here for additional data file

Genes (209): NTF3, PIPOX, DEPDC7, PA2G4, NAA40, ELFN1, E2F3, GJB3, PBLD, SARDH, EIF3B, MMAA, CYP8B1, IGF1, NUP205, FYN, FUBP1, MCM7, MARCKS, HMGCL, PDE2A, EFCAB7, TTR, GADD45G, PDRG1, SPATA6L, GNE, GPD1L, CYP4F12, ITGAV, PEX11G, HPX, RDH16, HMMR, NEIL3, MASP1, MACROH2A1, NOSTRIN, RCAN1, MCM2, LARS1, KNOP1, PON3, LDB2, LTK, SLC46A3, N4BP2L1, SLC7A2, SMARCA2, GFOD2, FTCD, FTSJ3, DGAT2, TBXA2R, NUP155, PGM1, TAPT1, RMI1, DBH, PPP1R3B, RHNO1, IL33, DEPDC1, GPT, P2RY8, LPA, UPB1, MAT1A, STARD5, DMGDH, UBE2Z, IYD, IDNK, NDRG2, DNASE1L3, LDHD, KBTBD11, RNF125, SPA17, HAO1, SMIM14, NEDD1, DLAT, MAD2L1, PLIN1, KIF15, HAO2, TAGLN2, SPATS2, GRAMD1C, IGFALS, RAP2A, PCSK6, DHRS12, KDM8, NUDT1, KIF14, TCF19, IVD, GHR, POGK, LIN9, PTPDC1, RBMS3, PAK1IP1, UBAP2L, SPNS1, MRPL54, PROC, TTK, RIT1, STEAP4, MICU1, DCN, ITIH1, MGMT, GTPBP4, SPRYD4, H2AX, DTL, LRRC42, NDRG3, KNTC1, MELK, STRN4, SQSTM1, DCAF13, SPAG7, DCAF11, PROZ, PPM1G, GAS2L3, KNSTRN, GGT5, IGFBP4, HGFAC, GALNT16, MYOM2, DCK, PARPBP, NT5C3A, SASS6, MZT1, ENAH, NAP1L1, MRGBP, PRR11, HDAC1, SMARCD1, RAB10, INMT, DLG2, RCL1, MASTL, PZP, PTPRB, SORBS3, NCAPG2, GYS2, ITGB1BP1, GLYCTK, TEK, SLCO4C1, MCM4, LILRB5, GNMT, KIF23, NCAPG, STX6, RRAGC, IFNAR1, ITGAD, NAT10, NR1I2, PON1, KPNA2, HOGA1, LRRC3, SYNE2, TCF21, MPDZ, GINS1, NARS1, PCK1, MSH2, KIF3A, MSRA, NUF2, DROSHA, RNF2, MROH8, PNPLA7, RALA, SAE1, QDPR, IGF2BP3, LARP4B, SOCS2, PLG, HELLS, NUP43, GCDH, PGLYRP2, DCAF16, HAAO, MOGAT2, HJURP, SLCO2B1, GNA14
Column: 3379330.f1.docx-0-node_1
Caption: Supplementary Table 1 366 prognosis-related mRNA list  Click here for additional data file

Paper: PMC9581604
